Paper: PMC8261504 (part 59 of 183)
Source: Rummagene, which extracts columns of genes from supplementary tables. Genes are given as human symbols even where the study used another organism, and not in the table's order.

Column: ADVS-8-2101458-s013.xlsx-S_Table_8_3_GSE21032-Unnamed_139
Caption: Supporting Table 8.3  Click here for additional data file
Genes (642): ABCG2, ABHD2, ACKR3, ACSL1, ACTN2, ACTR3, ACTR8, ACVR1B, ACYP2, ADAM19, ADAMDEC1, ADAMTS12, ADAP2, ADCY1, ADCY6, AFG3L2, AIG1, AKAP13, ALDH3B1, ALG6, ALKAL2, ALOX5, ALYREF, AMIGO2, ANG, ANGPTL2, ANKRD22, ANKRD33B, ANKRD49, ANLN, ANP32B, ANXA3, ANXA5, APIP, APPL2, AQP3, AQP5, AR, ARCN1, AREG, ARHGEF2, ARRDC3, ASB1, ASL, ASPH, ASS1, ATIC, ATN1, ATP11A, ATP13A3, ATP2C1, ATP6V1C1, AVPR1A, B4GALT1, BAK1, BCAS3, BCL2A1, BCL2L1, BCL6, BDNF, BICD1, BID, BIRC3, BIRC6, BNIP3L, BPGM, BUB1, BUB1B, C1orf210, C9orf152, CACNA2D2, CACNG8, CAMK4, CAMKK2, CASD1, CASP8, CBX4, CCDC32, CCL20, CCL28, CCL8, CCNA2, CCNE2, CCR5, CCT5, CCT6A, CD1E, CD247, CD47, CDC20, CDC25C, CDC26, CDC27, CDC45, CDH15, CDH17, CDK1, CDKN1A, CDKN2C, CDKN2D, CDS1, CEACAM3, CEP19, CEP20, CEP55, CEP76, CEP83, CERS5, CERS6, CHAF1B, CHCHD7, CHMP3, CHPT1, CHRNA3, CKAP2L, CKM, CKS2, CLGN, CLK2, CLPS, CLSTN1, CNIH3, CNOT8, COPS6, COX6B1, CPD, CPNE3, CREBBP, CRIM1, CRLF1, CST7, CTBS, CTNNBIP1, CTSB, CUL2, CXCL14, CXCL5, CXCR6, CYP1A2, CYP2C18, CYP2C9, CYP2F1, CYP4F22, CYTH1, CYTL1, DEFA4, DEFB107B, DHCR7, DLC1, DLGAP1, DLGAP5, DLST, DMTN, DNAH12, DNAJB12, DNAJB4, DNTTIP2, DOK4, DONSON, DPY19L3, DRAP1, DSE, DTYMK, DUSP1, DUSP10, E2F3, EEA1, EFNA4, EFR3B, EFTUD2, EGR3, EIF3B, EIF3K, ELAPOR1, ELF1, ELOVL2, ELP2, EMD, ENC1, ENO1, ENO3, ENOX2, EOGT, EOLA1, EPB41L2, EPHB4, EPS15, ETF1, ETNK1, ETV6, EXOSC3, EZR, F11R, FABP6, FAIM2, FAM111A, FAM111B, FAM117B, FAM217A, FAM3A, FARSA, FAS, FBL, FBXL2, FBXL3, FBXL7, FBXW11, FGFR3, FHOD1, FKBP15, FLT3LG, FOS, FOXC1, FOXO3, FPGT, FPR2, FPR3, FRMD8, FRMPD4, FXYD3, FYN, GABRA2, GALK2, GALNT14, GAS6, GATAD1, GATD3, GBF1, GCA, GDF15, GFI1B, GHR, GK, GLA, GLI3, GLRX, GMPS, GNAI1, GNAQ, GNAS, GNB1, GNG11, GNG2, GNL3, GNPDA1, GNRHR, GPATCH4, GPD1L, GPR37, GPR4, GRAMD1C, GREB1, GRHL2, GRINA, GRK6, GRTP1, GSG1L, GSTP1, GTF2B, GTSE1, H2AC17, H2AC18, H3C12, H6PD, HAS2, HDGFL3, HEBP2, HECTD2, HERC4, HERC5, HGD, HILPDA, HLA-B, HLA-C, HSP90AA1, HTR2A, HTRA2, IER5, IFI27, IFI30, IFNG, IHH, IL17A, IL32, IL6R, INPPL1, IRGQ, ISG20, ITGAD, ITGAE, ITGAX, ITPA, ITPR1, IVD, JAK3, JAM2, KAT7, KCNC4, KCNH7, KCNK6, KHK, KIF2C, KIF3A, KIFC3, KIRREL3, KITLG, KLHL26, KLHL3, KLK10, KMO, KPNA6, KRT16, KRTAP9-2, KTI12, KYNU, LAMB1, LAMB2, LATS1, LBR, LMX1A, LOXL3, LPAR2, LPAR6, LPCAT1, LRBA, LRP8, LRRC37A2, LRRC8B, LTA, LUZP4, LY6E, LYN, LYPD2, MAEL, MAFB, MAN1A1, MARCKS, MASP2, MASTL, MATR3, MBNL3, MCC, MCM3, MCM9, MCPH1, MCTS1, MDFIC, MEIS1, MEX3D, MFN2, MGST1, MINDY1, MIS18BP1, MLYCD, MMP1, MNAT1, MNT, MOB1B, MPRIP, MRAS, MT2A, MTERF1, MTHFD1, MUC1, MYBL1, MYBL2, MYL9, MYO5A, MZB1, N4BP1, NABP1, NAGK, NAP1L3, NCALD, NCBP2, NDRG2, NDUFA3, NDUFA5, NDUFS3, NDUFV2, NEFM, NEGR1, NEK2, NEK4, NEU1, NF1, NFATC3, NIT1, NLN, NMUR2, NOP53, NOSTRIN, NRG1, NRIP1, NSMAF, NT5DC3, NT5E, NUDT15, NUP153, NUP214, NUP42, OCA2, OCIAD1, OGT, OLFM1, OR10H4, OR4E2, OR8D4, ORMDL2, P3H2, P4HA2, PAAF1, PAIP1, PALLD, PAN2, PARM1, PBLD, PBX1, PCGF6, PCM1, PDXK, PEA15, PFKFB3, PHF20L1, PHGDH, PHKA2, PICALM, PIERCE1, PIK3AP1, PIK3R3, PKP3, PLAAT1, PLCG1, PLIN2, PLIN5, PLTP, PLXNB2, PMAIP1, PMP22, PNO1, PODXL, POLQ, POLR1D, PON2, PPA1, PPARGC1B, PPIA, PPIP5K1, PPP1CC, PPP2R1B, PPP3CA, PPP3CC, PRDM16, PRDX5, PRKCH, PRKD2, PRKD3, PRPS2, PRRC2A, PRSS3, PRUNE1, PSEN1, PSENEN, PSMB9, PSMC6, PSMD1, PSME2, PSME3, PTMA, PTPN22, PTPRN2, PTTG1, PUF60, QPRT, QRFP, RAB1A, RAB43, RAB4B, RAB9A, RABGGTB, RAD21, RAE1, RAF1, RAN, RAP2A, RARS1, RASA4, RASAL2, RASSF3, RBM14, RCC1, RFC3, RGS2, RIN3, RLF, RNF14, RNF149, RNF187, RNF207, RORC, RPA2, RPA3, RPL10A, RPL18, RPL23, RPL5, RPL8, RPRD1A, RPS19, RPS6KA6, RSF1, S100A3, SAA1, SAP30BP, SBSPON, SCARA3, SCARB1, SCD, SCP2D1, SEL1L, SELENOT, SEMA3C, SEMA4B, SEMA4D, SERINC3, SERPINA3, SGK1, SHMT1, SIAE, SIN3A, SLC16A1, SLC19A2, SLC1A2, SLC20A1, SLC25A20, SLC2A3, SLC2A5, SLC39A4, SLC6A8, SLC7A1, SLC9A8, SLN, SMG7, SMURF2, SNAP23, SNX10, SOD2, SOS1, SOX11, SOX4, SOX9, SPATA20, SPCS2, SPI1, SPON1, SPON2, SPRR2B, SREBF1, SRP14, SRRM2, SRSF5, SS18L2, STARD8, STC1, STRA8, SULT1A4, SYT11, TALDO1, TASP1, TBC1D13, TBP, TCAF1, TCEANC2, TECPR1, TEP1, TFF3, TFR2, TGFA, THOP1, TIAM1, TIMP2, TJP3, TK1, TKT, TLR1, TMED4, TMEM123, TMEM14C, TMEM151B, TMEM156, TMEM161A, TMPO, TMPRSS15, TNFAIP6, TNFRSF12A, TNFRSF17, TNRC6A, TOMM34, TOMM40, TP53BP2, TP53I11, TPM2, TRAF3IP3, TRPV2, TSBP1, TYRO3, U2AF1, UBE2L6, UBE2N, UBR4, UBXN6, UCP1, UCP3, UFM1, UGT2B17, UMPS, UPK1B, UQCRC2, UQCRFS1, USP1, VAV1, VEGFA, VHL, VPS26A, VPS41, WIPF1, WIPI1, WNK1, YIPF2, YJU2, ZBTB41, ZFP36L2, ZIC1, ZKSCAN4, ZNF185, ZNF32, ZNF467, ZNF616, ZNF738, ZNF746, ZNHIT1, ZWILCH

Column: ADVS-8-2101458-s013.xlsx-S_Table_8_3_GSE21032-Unnamed_140
Caption: Supporting Table 8.3  Click here for additional data file
Genes (650): AASS, ABHD12, ABLIM3, ACAT1, ACP3, ADAMTS14, ADAMTS4, ADCK2, ADM, AGPAT2, AGXT, AHR, AK4, AKR1C2, ALDH2, ALG2, ALS2, ANLN, ANXA13, APOBEC1, ARCN1, ARG1, ARL13B, ARL4A, ARL6, ASNS, ASPM, ATG9B, ATP1B1, ATP1B3, ATP5F1B, ATP6V0A1, ATP6V1C2, ATP7A, ATP8A1, ATRNL1, ATRX, AVPR1B, AXL, AZGP1, B3GNT3, B4GALT5, BANK1, BBIP1, BDH1, BGN, BID, BIRC2, BLTP2, BLVRA, BMP4, BOP1, BRD9, BTC, BTG1, C1QBP, CABLES1, CACNA1G, CACNA1H, CADM1, CALM1, CALU, CAMK4, CAMSAP2, CAPN7, CARHSP1, CASP2, CASP9, CBFB, CBX1, CCDC120, CCDC137, CCDC181, CCDC38, CCL2, CCL8, CCND2, CCNE1, CCNF, CD1A, CD2BP2, CD55, CD7, CD74, CD80, CDC25A, CDC40, CDC42, CDC42BPB, CDC42EP1, CDC42SE1, CDH1, CDH3, CDIN1, CDK1, CDK19, CDK5RAP2, CEACAM1, CEBPD, CENPA, CENPM, CEP55, CFTR, CHCHD3, CHCHD6, CHKA, CHMP3, CHRM5, CHRNA6, CIAO1, CKLF, CLDN14, CLDN7, CLDN8, CLIC1, CLIC3, CLK3, CLTA, CLVS1, CLVS2, CNNM4, COA8, COBL, COG1, COL27A1, COPZ2, CORO1A, COX7A2, CPA5, CPE, CPSF2, CPZ, CREB5, CREBBP, CREM, CRTC1, CS, CSAD, CSNK1G2, CSTF2T, CTNNBL1, CTSA, CTSB, CTSL, CUL2, CWH43, CXXC5, CYB561A3, CYBA, CYCS, CYP1B1, CYP24A1, CYP2E1, CYSLTR2, DCBLD1, DCUN1D3, DDIT4, DDX1, DDX18, DDX43, DDX52, DEDD2, DEFB104B, DEGS1, DENND6B, DESI2, DGAT1, DHRS2, DHX30, DIS3, DLG1, DLGAP4, DNA2, DNAAF2, DNAJA4, DNAJC5G, DSCAM, DSCC1, DST, DUSP2, DUSP3, DUSP4, E2F3, E2F5, ECT2, EDEM2, ELL2, ELOVL6, ELP6, ENO1, ENTPD2, EPB41L1, EPCAM, ERGIC3, ERH, ERI2, ESPL1, ESR1, EVA1C, EXPH5, F12, FAIM, FBLIM1, FBN1, FERMT3, FETUB, FGFR2, FH, FIS1, FLRT3, FLYWCH2, FNBP4, FNDC3B, FNDC8, FOSL2, FOXM1, FOXO4, FRZB, FUBP1, G3BP2, GAB1, GAB2, GALNT6, GAS1, GCSAM, GDF5, GGCT, GGT5, GGT6, GIMAP7, GINS1, GJA3, GLCE, GLS, GLTP, GNB2, GNB4, GNG12, GNGT1, GORASP1, GOSR1, GPATCH4, GPC1, GPR162, GREB1, GRIP1, GRPEL1, GSDME, GTF2H1, GTPBP4, GTSE1, H1-10, H1-4, H2AC17, HACL1, HECTD2, HERC3, HERPUD1, HMMR, HNRNPH1, HRH2, HSP90AB1, HSPA8, HSPD1, HTR2B, ICAM1, ICAM4, IFI6, IFNL3, IFT74, IGFBP2, IGSF3, IGSF6, IL1A, IL6, IL6R, IL6ST, ING1, IQGAP1, IRF2BPL, IRF3, IRS1, ISG20, ITGB3, ITIH4, ITPR3, JAML, JUND, KBTBD12, KCND1, KCTD10, KDF1, KDM6B, KIF2C, KLC1, KLF10, KLF11, KLF6, KLRG1, KPNA1, KRT32, KRT84, LCN2, LDLR, LFNG, LIG4, LIMCH1, LIN52, LIN9, LITAF, LMO4, LOXL4, LRBA, LRCH2, LRIG1, LRRFIP2, LSM7, MAN2A1, MANF, MAP3K7CL, MAPK1, MAPK13, MASP2, MAT2B, MATK, MATN2, MAZ, MBP, MBTPS1, MCEE, MCL1, MCM2, MCM3, MDM4, METTL13, MFAP1, MGST2, MMP11, MMP17, MMP7, MR1, MRPL23, MRPL48, MRPS2, MRPS21, MT1E, MTCH1, MTHFD1, MTHFD2, MTM1, MTOR, MTX2, NAA30, NAA38, NAB1, NAP1L1, NCF2, NCOA3, NDN, NDUFA2, NDUFA9, NDUFAF6, NDUFB5, NDUFB7, NEBL, NEFM, NEO1, NFIA, NFIB, NFKB1, NID1, NIPAL1, NMT2, NMU, NOL3, NOXA1, NR2F2, NR2F6, NRG3, NUAK1, NUCB2, NUDT13, NUDT4, NXPH2, OAS3, OFD1, OGA, OGG1, OLA1, OLIG1, OR4D1, OR8D1, OR8K1, OTOF, P3H4, PACC1, PAFAH1B3, PAK1, PANK3, PAQR5, PARP3, PCK2, PCOLCE, PCOLCE2, PCSK7, PDCD5, PDGFB, PDGFC, PDZD8, PER1, PEX13, PFDN6, PFKFB2, PGAM1, PHF13, PHKB, PIAS2, PIGW, PIK3CG, PITPNA, PLAC8, PLAU, PLD3, PLEKHA4, PLEKHO2, PLIN2, PLOD1, PLOD2, PLOD3, PLXNA1, PLXNA3, PLXNB3, PNMA2, PNPLA2, POLM, POLQ, POLR1C, PPFIA3, PPID, PPP1R10, PPP2R5C, PPRC1, PRDM13, PRDM14, PRELID3B, PRKCD, PRKCQ, PRKCZ, PRKDC, PRPF40A, PSAP, PSMA3, PSMB10, PSMB2, PSMD1, PSMD2, PSME3, PTDSS1, PTGFRN, PTHLH, PTPN14, PTPRM, PTPRN2, PTTG1, PYCR1, QPCT, RAB11FIP1, RAB22A, RAB25, RAC2, RAD21, RANBP1, RANBP2, RASSF6, RBM43, RBMXL1, RBPJ, RBX1, RCC1, REC8, REEP1, RELB, RESF1, RET, RETREG2, RFTN1, RHOBTB3, RIF1, RNASE3, RNF123, RNF5, ROCK2, RORA, RPL10A, RPL6, RPL7A, RPLP2, RPN1, RPP14, RPS17, RPS21, RPS29, RRS1, RTP4, RUNDC3B, S100A8, SART3, SAT1, SCIN, SCYL1, SERBP1, SERPINA1, SERPINB6, SERPINE1, SERPINF1, SETDB1, SFPQ, SH3TC1, SHCBP1, SIGLEC7, SIX2, SKA3, SKIC8, SLBP, SLC13A3, SLC16A10, SLC17A5, SLC1A3, SLC22A13, SLC25A1, SLC25A37, SLC29A1, SLC2A9, SLC3A2, SLC6A3, SLC9D1, SLF1, SLPI, SMAD5, SMAD7, SMC5, SNRNP40, SNRPC, SNRPD3, SOHLH2, SOX2, SOX21, SP3, SPARC, SPARCL1, SPOCK1, SPRR2A, SPTA1, SRSF10, ST6GAL1, STK17B, STK35, STX12, SULF2, SUMO1, SYDE1, SYNRG, SYTL3, TACR1, TADA2B, TAF11, TAF5, TARP, TATDN2, TBC1D30, TBPL1, TCEA1, TCEA3, TCEAL8, TCEAL9, TEX15, TFB1M, THEMIS2, TIPIN, TK1, TLR2, TMCC3, TMED10, TMEM107, TMEM119, TMEM268, TMPO, TMPRSS2, TMX1, TNFAIP1, TNFRSF10B, TNFRSF21, TNNI2, TNPO1, TNPO2, TNRC6B, TOX, TP53I3, TPR, TRAK2, TRIB2, TRIM36, TRIM7, TRIP6, TRPM8, TSPAN11, TSPAN6, TSSK6, TTC6, TTC7B, TUFT1, TWF2, TXNDC15, UBA6, UBE2C, UBE2D1, UBE2E1, UBP1, UBXN4, UGT3A2, UNC93B1, UQCRC1, UQCRH, USP33, VANGL1, VASP, VAV3, VPS37B, WASHC5, WDR46, WDR7, WDR77, WNT5A, WWOX, WWP1, WWP2, XCR1, YAP1, ZAP70, ZBTB1, ZFP36L2, ZHX3, ZIC2, ZMYM2, ZNF117, ZNF184, ZNF22, ZNF600, ZWILCH, ZYX

Column: ADVS-8-2101458-s013.xlsx-S_Table_8_3_GSE21032-Unnamed_141
Caption: Supporting Table 8.3  Click here for additional data file
Genes (652): A2M, ABCB9, ABI3, ACAP1, ACLY, ACSS1, ACTN2, ADAMTS1, ADM, ADNP2, ADSS1, AGO2, AGR2, AHCY, AK2, AKAP1, AKR1B15, AKT1S1, ALCAM, ALDH1A3, ALDH1B1, AMDHD1, AMOTL2, AMPH, ANK3, ANLN, AOC3, APLNR, ARFGAP1, ARFGEF2, ARHGAP6, ARL6IP5, ARMCX3, ARMCX6, ARPP19, ASPH, ASPM, ATG10, ATP5IF1, ATP6AP2, ATXN7L3B, AUNIP, B3GALT1, BCAM, BCDIN3D, BDKRB1, BOLA3, BRIP1, BTG2, BUB1, C1QA, C1R, C2CD5, C3orf62, C6orf136, CA9, CACNA1G, CAMTA1, CASP2, CCDC25, CCDC6, CCL28, CCL3, CCNB1, CCNE1, CCNG1, CCSER2, CCT4, CCT5, CD180, CD19, CD276, CD44, CD48, CD82, CD9, CDC20, CDC23, CDCA2, CDCA3, CDK14, CDK2AP1, CDK6, CDK9, CDS1, CELA3B, CENPH, CEP128, CEP192, CFH, CHEK2, CHRFAM7A, CHRNA5, CITED2, CKS2, CLCA1, CLCC1, CLEC11A, COL3A1, COL5A1, COPS5, COPS7A, CORO2A, COX17, CPLX2, CPQ, CPT1A, CREB3L2, CRHBP, CRIP2, CRTC2, CSGALNACT2, CSNK1G1, CTSE, CUL7, CUTC, CX3CL1, CX3CR1, CXCL14, CXCL2, CXCL5, CYB5B, CYC1, CYP2C18, CYTH1, DAAM2, DAP3, DAPP1, DBN1, DCAF7, DCLK3, DCP2, DDC, DDN, DDX11, DDX23, DDX25, DEF8, DEFB106B, DEGS1, DENND2D, DEPDC1B, DGAT1, DLGAP2, DLGAP5, DNAJB5, DNAJC15, DNPH1, DOCK4, DOK4, DOP1A, DPYSL3, DRAM1, DST, DTNA, DUSP1, DUSP22, DUSP6, EBF1, EDAR, EDF1, EEF1B2, EFNA1, EFTUD2, EGFR, ELFN1, ELOC, ELOVL2, EMC6, ENC1, ENO1, ENTPD2, EPB41, ERG, ERRFI1, ESD, EXOSC8, FBLN1, FBXO32, FGFR1, FHL2, FKBP14, FKBP4, FMO3, FNDC3B, FOXC1, FOXD1, FOXO1, FST, FXYD6, GALE, GALNT1, GALNTL6, GALR1, GDE1, GDF10, GGT5, GIPC2, GLCE, GMPR, GNAO1, GNB3, GNGT2, GOLIM4, GPN1, GPR3, GPR34, GPR78, GRHPR, GRIK1, GSE1, GSTM2, GSTZ1, GTF2I, GTF3A, H2AC8, H2AZ1, H4C14, H4C2, H4C3, HADHB, HAND2, HAO1, HAUS6, HAX1, HCK, HDAC2, HDAC5, HDLBP, HERPUD1, HHEX, HLA-E, HLTF, HMGN2, HMGN4, HMMR, HNF1A, HS3ST1, HS3ST4, HSD17B10, HSPA5, HSPB1, HTATIP2, HTR2C, IAPP, ICAM3, ICMT, IDH2, IER3, IFI30, IFITM1, IFNL1, IFT122, IGF2, IGFBP4, IL1B, IL6R, IMPA2, INA, INHBC, INPP1, INSR, IRAK2, IRF9, IRS2, ISG20, ITGA5, ITGAM, ITGAV, ITGB6, ITPA, ITPR1, IVNS1ABP, JADE2, JAK2, JUNB, KAT6B, KAT7, KBTBD6, KCNA5, KCND2, KCNK3, KCTD12, KDELR3, KDM5A, KIAA0319, KIF5B, KLF6, KLK6, KMT2A, KPNB1, KRAS, KRT23, L2HGDH, LAMA5, LAMB2, LAMTOR2, LATS2, LCN2, LDHD, LDLRAP1, LGALS3BP, LHX5, LMTK2, LPA, LPCAT1, LPCAT4, LRRK2, LSR, LTO1, LUC7L3, LY6H, MACC1, MACIR, MAD2L1, MAFB, MAK16, MAPK1, MAPK3, MARK3, MARVELD2, MASTL, MATR3, MCM7, MED4, MELK, MGAT5B, MICAL3, MLF2, MLH3, MLLT10, MOAP1, MPHOSPH8, MPP2, MPP3, MPZL1, MRPL40, MRPL42, MRPL49, MRTFB, MS4A1, MSL3, MTMR4, MTOR, MTURN, MUC3B, MYCBP, MYH10, MYH9, MYL10, MYO3B, NAP1L1, NCOA3, NCOA4, NDUFA7, NDUFA9, NDUFS4, NDUFS8, NEDD4L, NELFB, NEURL1B, NFATC4, NFKB2, NHSL3, NINJ2, NIPBL, NIPSNAP3A, NKD1, NLGN4X, NOP16, NOX4, NPBWR1, NRIP1, NRIP3, NSUN7, NUDT14, NUDT6, NUP37, NUP58, OAS2, ODAD3, OLFML2B, OPRK1, OR2W1, OR4C46, OR7E24, OSR2, P3H1, PAIP1, PALLD, PAMR1, PAN2, PANK4, PAQR5, PAX2, PAX5, PCSK5, PDGFA, PDIA4, PDK2, PDXDC1, PGM1, PHKG1, PIK3C3, PIK3CG, PIKFYVE, PIN1, PITPNM3, PITX1, PIWIL2, PKNOX1, PLCB2, PLIN3, PLPP2, PLXDC2, PLXNA2, PLXNC1, PMEL, PMP22, PMPCA, PNKD, PNMA2, POLE, POLE3, POLR2D, POLR3D, PPIF, PPP1R12B, PPP1R15A, PPP1R7, PPP4R2, PRDX4, PREX1, PRKCA, PRKCH, PRKCZ, PRRC2A, PRSS3, PSD3, PSMA1, PSMC1, PSMD2, PSMD3, PSMF1, PTGDR, PTGFRN, PTPN12, PUF60, PXN, RAB15, RAB34, RAB5C, RAB6A, RAD51, RANBP2, RANGAP1, RAPGEFL1, RARRES1, RASAL1, RBM5, REG3A, RELB, REXO2, REXO4, RFX1, RGL1, RGN, RGS2, RICTOR, RORA, RPF1, RPL7, RPL9, RPP25, RPS25, RPTN, S100A3, S100A6, SAMD4A, SBNO1, SCARB2, SCG3, SDHC, SEC22C, SEC23A, SELENOP, SEMA3B, SERP1, SERPINB2, SERPINI1, SETD2, SFI1, SFTPD, SGK1, SH2D1A, SH3BGR, SH3BGRL, SH3BGRL2, SH3BGRL3, SH3GL2, SH3GL3, SHC1, SHISA5, SHQ1, SIN3A, SIRAL2, SIX1, SLAMF6, SLC15A4, SLC16A10, SLC16A9, SLC25A10, SLC27A4, SLC27A5, SLC29A1, SLC2A1, SLC44A2, SLC4A3, SLC4A4, SLC52A2, SLC5A7, SLC6A16, SLC7A1, SLC7A5, SLITRK1, SLITRK6, SLPI, SMAD2, SMG5, SMYD4, SNAI2, SNRK, SNRPD1, SNRPG, SNX19, SNX5, SOX5, SP3, SPIN3, SPP2, SPRED2, SPSB3, SRD5A1, SRSF10, SRXN1, ST3GAL1, ST6GAL1, STK24, STX1A, SUGP2, SULT1A1, SUSD3, SVIL, SYCP2, TAGLN, TAGLN2, TANC1, TAOK1, TARDBP, TBC1D16, TBC1D30, TBL1XR1, TCERG1, TCF19, TCF4, TCF7L2, TCHH, TES, TF, TFAM, TFAP2C, TFF3, TFPI, TGFBR2, TGOLN2, THAP11, THBS2, THRAP3, TIA1, TIPE1, TK1, TLK2, TMED9, TMEM107, TMEM109, TMEM131L, TMEM135, TMEM185B, TNFRSF10B, TNFRSF11B, TNFRSF9, TNFSF15, TOM1L1, TOMM70, TONSL, TP53I3, TP53INP1, TPBG, TPD52, TRABD2A, TRIM2, TRIM27, TRIM44, TRIO, TRIP13, TRPC7, TRPV2, TSHR, TSPYL2, TST, TTLL3, TUBA3D, TUBB3, TUBB4B, TUBG1, TUT7, TWIST2, TYMP, UBALD1, UBC, UBE2C, UBE2G1, UBL5, UGT2B7, UMODL1, UNG, URAD, VAMP7, VAV3, VCAM1, VSNL1, WAC, WBP1L, WDR12, WNK4, WT1, XRCC5, YBX2, YTHDC1, ZBTB1, ZBTB48, ZC3H11A, ZFP36L1, ZG16B, ZNF189, ZNF3, ZNF44, ZNF589, ZNF710, ZNF76, ZNF91, ZZEF1

Column: ADVS-8-2101458-s013.xlsx-S_Table_8_3_GSE21032-Unnamed_142
Caption: Supporting Table 8.3  Click here for additional data file
Genes (641): ABCC1, ACBD4, ADAM28, ADGRB2, ADGRL1, ADH1A, AFP, AGTRAP, AHNAK2, AIMP2, AKAP8, ALAD, ALDH2, ALK, AMD1, AMPD2, ANLN, APOA4, APOLD1, APP, APPL2, ARG1, ARL4C, ARMCX2, ARRB1, ARRDC4, ART3, ART4, ASAP3, ASB8, ASF1A, ASMTL, ATP1A1, ATP1A3, ATP5F1C, ATP5F1E, ATP6V0D1, ATP6V0E2, ATP6V1B2, ATP6V1D, AZIN1, B3GNT2, BAD, BAG1, BCAT2, BCL2, BMP7, BRCA1, BTN3A1, C11orf96, C1GALT1C1, C1QBP, C1R, C2CD5, C3, C3AR1, C8B, CACNA1I, CALU, CAMP, CANT1, CAPN1, CAPN7, CAPRIN1, CASC3, CASP10, CASQ1, CCAR2, CCDC3, CCDC89, CCHCR1, CCL3L1, CCNA1, CCNE2, CCNF, CCNG1, CCR5, CD200, CD44, CD55, CD74, CD79A, CD86, CDC23, CDC26, CDC73, CDH1, CDH2, CDK1, CDK20, CDK7, CDKN1A, CDR2, CDX2, CEP112, CHML, CISH, CLCN2, CLCN3, CLDN8, CLDN9, CLK1, CMYA5, CNN3, CNOT3, CNOT4, CNP, COASY, COL12A1, COL4A2, COPS5, COPS9, COX11, CPM, CPNE8, CPSF7, CREB3L2, CRIP2, CRP, CST5, CTBP2, CTH, CTSH, CTSZ, CXCL10, CXCL2, CXCL5, CXCL8, CXXC4, CYB5A, CYBA, CYFIP2, CYP2C9, CYP4A22, CYP4F2, DARS1, DCTN1, DDO, DDOST, DEFB105B, DICER1, DKC1, DKK3, DLGAP5, DMPK, DMTF1, DNAJB9, DPP3, DPYSL4, DUSP6, DUSP9, DUT, ECI1, EEF1A2, EGF, EGFL6, EGLN3, EGR1, EIF1AX, EIF2B4, EIF2S1, EIF3K, EIF3M, EIF4E, EIF4EBP1, ELOB, ELOVL5, EMP2, EMP3, ENAH, ENG, EPHX1, EREG, ERGIC1, ESF1, EVI2A, EXD1, EZR, F11, F11R, F3, FABP3, FAM216A, FAM221A, FAM50B, FANCA, FANCD2, FANCG, FASN, FAU, FBXL6, FBXO41, FDPS, FGF14, FHOD1, FHOD3, FKBP9, FLACC1, FLNB, FN1, FOSL2, FOXN3, FOXN4, FST, FSTL1, FUT3, FYB1, FZD10, GABBR1, GADD45B, GANAB, GAPDH, GAS2L3, GAS6, GCH1, GDA, GID8, GINS2, GJC1, GJD3, GMNN, GNAI1, GNAI3, GNAT1, GNG3, GNG8, GORAB, GORASP1, GP1BA, GPAT4, GPI, GPRC5B, GPSM2, GRIK5, GRSF1, GSTA3, GTF3C2, H1-4, H2AC13, H2AC4, H2BC13, HACD2, HAUS2, HDAC6, HECTD1, HEXB, HGSNAT, HHAT, HIGD1A, HIVEP2, HLA-B, HLA-DMB, HLA-DRB4, HMMR, HNRNPR, HOXB5, HOXB6, HPGDS, HPSE, HS3ST1, HSD3B1, HSP90AA1, HSPB1, HTR4, IER3, IGF2BP3, IGFBP4, IGFBP5, IL10RB, IL24, IL33, INPP4B, INPP5J, IPO7, IRGM, IRS2, IRS4, ITGA4, ITGB5, IVL, JAK3, JUNB, KANK2, KANSL1L, KBTBD11, KCND3, KCNH2, KCNJ4, KDM5D, KEL, KIF21A, KIF2C, KIZ, KLF5, KLF9, KLRD1, KPNA2, LAMC1, LAPTM5, LGR6, LMF1, LMNB1, LNX2, LOXL4, LPCAT1, LPCAT3, LRATD2, LRCH1, LRP10, LRP11, LRP2BP, LRWD1, LSM4, LTO1, LYL1, LZTS2, MAGEA11, MAN1A1, MANSC1, MAP2K6, MAP7D2, MAPK1, MAPK7, MASP1, MCCC2, MCL1, MCM10, MCM5, MCM6, MDK, ME1, MERTK, METTL6, MFSD2A, MINK1, MLPH, MMD, MME, MN1, MOBP, MORC3, MPG, MRGPRF, MRPL12, MRPS18B, MS4A4A, MSH4, MSH6, MT1HL1, MUC1, MXI1, MYO10, MYOF, MYOM1, MYRIP, NAALAD2, NACC2, NALCN, NAMPT, NAP1L2, NAV1, NCK1, NDUFA6, NDUFA8, NDUFB3, NECAB1, NEK1, NFE2L3, NFKBIZ, NFYA, NIFK, NIP7, NKX2-5, NMUR2, NOB1, NOS3, NPBWR2, NR0B2, NR2F2, NRARP, NRAS, NRIP1, NTHL1, NUDT7, NUF2, NUP155, NUP98, NVL, OAS1, OAT, ODF2, OGT, OR2T1, OR4C6, OSBPL11, OSMR, OVOL2, P2RY1, P2RY8, P3H3, PABPC4, PAICS, PAK1IP1, PARD3, PARM1, PARP1, PARP12, PARP14, PARP6, PCDH20, PCDHGA9, PCM1, PCYT2, PDCD5, PDE4B, PDHX, PDP1, PDSS1, PDXK, PEF1, PEPD, PEX12, PFN2, PGAP4, PHACTR2, PHB1, PHKG2, PHOX2B, PIAS1, PIH1D1, PIK3R1, PIMREG, PKP1, PLPP2, PLXNB1, PLXND1, PMEPA1, POLE, POLE4, POLR2K, POU3F1, PPAT, PPIB, PPL, PPM1D, PPP1CC, PPP1R16B, PPT1, PRC1, PREP, PRKCD, PRKD3, PRMT7, PRPH2, PSMC2, PSMD3, PSMD4, PSME3, PTAFR, PTBP3, PTEN, PTGDR2, PTGDS, PTHLH, PTPN1, PTPN18, PTPRF, PTPRK, QPCT, RAB11FIP1, RAB11FIP2, RAB9A, RABEP1, RABGAP1, RABGGTB, RAE1, RANGAP1, RAP2A, RB1, RBBP6, RBPJ, RESF1, REXO1, RHOC, RNF17, RPL13A, RPL18, RPL21, RPL37A, RPL3L, RPL7A, RPS21, RPS6KA1, RREB1, RUBCN, S100A7, SARNP, SCML2, SCRG1, SDF2L1, SEC24D, SELENOP, SEMA3C, SERINC3, SERPINB8, SFI1, SHQ1, SHROOM3, SIK1, SIRPA, SIT1, SKIL, SKP1, SKP2, SLBP, SLC12A3, SLC17A1, SLC1A1, SLC1A4, SLC29A2, SLC2A3, SLC39A4, SLC40A1, SLC44A2, SLC6A4, SLC9A8, SLFN13, SMAD3, SMARCD2, SMC4, SMPDL3A, SNRPA, SNRPD1, SNX12, SNX17, SNX21, SOCS4, SOD2, SOD3, SORCS2, SOX17, SPAG5, SPATA13, SPC24, SPINT1, SPNS3, SPRR1A, SS18, SSBP2, SSR2, ST3GAL2, ST3GAL5, STAM, STIL, SUGP1, SUMF1, SYTL2, TACSTD2, TAF7, TANC1, TANK, TARBP2, TARP, TAX1BP3, TBCA, TBCEL, TEX264, TFAP2B, THBS1, TIAM2, TIMM17B, TIMP1, TIMP3, TINAG, TJP1, TK1, TLE5, TMEM131, TMEM214, TMEM248, TMEM51, TMPRSS15, TNFAIP3, TNFRSF11B, TNFRSF1A, TNP2, TNS1, TP53, TPD52L2, TPP1, TRAF1, TREX1, TRIB2, TRIM21, TRIM25, TRIM27, TRIM29, TRIM6, TRMT10A, TRPS1, TSEN54, TSPAN8, TTC9, TTYH1, TUBA4A, TUBD1, TYK2, UBE2L3, UBE2M, UBE2V1, UBTD2, UGT2B15, UNC119, UPB1, UPF2, UTF1, UVRAG, VAMP1, VAT1, VPS13C, VPS54, VSIG4, VSIR, VSX2, XPC, XPNPEP1, YBX3, YKT6, ZC3H15, ZDHHC19, ZFAND2A, ZHX2, ZIC2, ZNF222, ZNF362, ZNF571, ZNF629, ZNF652, ZNF683, ZNHIT3, ZWILCH

Column: ADVS-8-2101458-s013.xlsx-S_Table_8_3_GSE21032-Unnamed_143
Caption: Supporting Table 8.3  Click here for additional data file
Genes (636): ABAT, ABCA2, ACOX2, ACRBP, ACSF2, ACSL4, ADRA1D, AGPAT2, AHI1, AK4, AK5, AKR1B1, ALDH3A1, ALDH3A2, ALS2CL, ANGPTL2, ANK2, APBA1, APLP2, APOBEC3G, APOD, APPBP2, ARG1, ARGLU1, ARHGAP11B, ARHGAP26, ARL10, ARMC1, ARRDC3, ARX, ASB2, ASPM, ATF4, ATP2B1, ATXN10, AUH, AVPI1, AZU1, B3GAT3, BAG2, BAG4, BARD1, BCL2, BCL6, BDH2, BEX1, BICD1, BID, BMP7, BRMS1, BUB1, C19orf12, C1R, C1orf115, C4BPA, C6orf132, C6orf136, CA10, CAB39, CABLES1, CALB2, CASP4, CAV1, CBX3, CCDC69, CCDC85B, CCDC87, CCL4, CCN2, CCR2, CCT5, CCT7, CD180, CD40, CD44, CD82, CDC20, CDC23, CDC6, CDCA7L, CDCA8, CDH12, CDK1, CDK14, CEBPZ, CELSR2, CENPF, CENPN, CEP170B, CES2, CFAP97, CHAF1A, CHCHD10, CHD1L, CHD2, CHGA, CHML, CHMP1A, CHN1, CLCA2, CLDN11, CLIC4, CLTC, CMAS, CNNM1, CNTF, COL13A1, COL4A1, COL4A5, COL8A1, COMMD10, COPB1, COX15, CPAP, CPEB3, CPNE9, CRABP2, CREM, CRYAB, CSPP1, CSTB, CSTF3, CTR9, CTSC, CTSF, CTSV, CUX2, CX3CR1, CXCL14, CXCR3, CXCR4, CYB5A, CYB5R2, CYP27B1, DAG1, DDX3X, DDX50, DEPP1, DESI2, DHFR, DHX8, DIP2B, DKK3, DNAJB4, DNAJB5, DOCK2, DOCK9, DSP, DUSP1, DYNLL1, DYNLT1, EBF3, ECHDC2, EDF1, EDN2, EFNA2, EFNA5, EIF4G1, EIF5A2, ELANE, ELOA, ELOC, ELOVL7, ENDOD1, ENTPD7, ENTR1, EPHA4, EPO, ERG, ERMP1, ESPL1, ETV1, EXTL3, FAM131A, FAM216A, FASN, FBLN2, FBXO32, FCGR2B, FDXR, FECH, FGD6, FGF17, FGFR4, FGL2, FKBP2, FLII, FOLR1, FOLR3, FOXC1, FOXF2, FRRS1, FSTL3, FXR1, FXR2, FYB1, FYN, FZD4, FZD5, G3BP1, GAP43, GAR1, GARIN3, GATAD2A, GATD3, GBE1, GCLC, GDA, GDPD3, GEM, GEMIN2, GH1, GHITM, GJB2, GLI2, GNAI2, GNG4, GNL2, GNPNAT1, GORASP2, GP1BB, GP5, GPAM, GPR65, GRB10, GRB14, GRINA, GRWD1, GSE1, GSPT1, GSTT1, GSTT4, GZMH, HACD4, HBG2, HCN4, HELLS, HERC3, HESX1, HEXIM2, HIF1A, HK2, HLA-DOA, HMGB1, HMGB2, HMGB3, HMGCS1, HMGN3, HMGN5, HMGXB4, HOMER2, HOMER3, HOXA3, HOXB13, HOXC9, HOXD9, HPSE, HS1BP3, HS6ST1, HSPA6, HTR5A, HVCN1, IARS1, ICAM2, IFI16, IFI44, IFI6, IFIH1, IFITM2, IGF2R, IGFBP7, IL1RAP, IMP3, INCENP, INS, INSM1, INSR, IPO8, IQGAP2, IRAG2, ISCA1, ISG15, ITGA6, ITK, ITM2A, IVNS1ABP, JAG1, JPT1, KATNAL2, KATNB1, KAZN, KCNF1, KCNH8, KCNJ2, KCNQ5, KDM4B, KDM6A, KIF11, KIF5A, KLF13, KLF2, KLF7, KMO, KPNA3, KPNA6, KRABD3, KYAT1, KYNU, LAMP2, LARS1, LGALS9, LHPP, LIF, LRCH1, LRIG1, LRP1, LRRTM3, LTA, LTB, LUM, LYAR, MAB21L2, MAN2A2, MAP3K8, MAP4K4, MAPK3, MAPK8, MAPT, MASP2, MBLAC2, MCM10, MCM7, MCTS1, MDM2, MED10, MEIS2, MELK, MFAP2, MGARP, MIA3, MID1IP1, MIEF1, MLLT3, MPZL1, MRPS14, MRS2, MSR1, MT1A, MTCP1, MTHFD1L, MTNAP1, MYBL2, MYCN, MYH14, MYNN, NAT1, NDUFAB1, NDUFB1, NDUFB6, NEDD8, NELFE, NHERF1, NKX3-1, NME1-NME2, NOL6, NOS2, NOTCH3, NR3C1, NRCAM, NREP, NSG1, NSMCE2, NT5C, NUP37, NUP85, NUP93, NUPR1, NUSAP1, NVL, NXPH4, NXT1, OGFOD3, OGFRL1, OGT, OPRPN, OR2H1, OR7C1, OSMR, PA2G4, PAH, PAWR, PAX3, PAX8, PCBP2, PCGF5, PCK2, PCNA, PCSK5, PCSK6, PDGFA, PDK4, PDLIM1, PDLIM5, PDS5A, PDS5B, PDSS2, PDXDC1, PEX11G, PHF10, PHLDA2, PHLDB2, PI3, PICK1, PIGT, PIK3C3, PIK3CA, PIK3R1, PKIA, PKLR, PLA2G2D, PLAUR, PLCL1, PLEC, PLEKHF2, PLXNB3, PMAIP1, PNN, PNP, PNPLA2, POLD1, POLE2, POLR1H, PPARG, PPAT, PPBP, PPIL1, PPM1M, PPP1R27, PPP2CB, PPRC1, PRDX2, PREB, PRG4, PRKACB, PRKCE, PRMT2, PROC, PRPF4, PRXL2B, PSG11, PSMC3, PSMD4, PSMD5, PSMD6, PTGER1, PTH1R, PTN, PTPDC1, PTPN13, PTTG1, PXDN, PYY, RAB36, RAB3GAP1, RAB5A, RAB8B, RAC2, RACGAP1, RAD21, RAG2, RAI14, RALA, RAPGEF6, RASL10A, RBM14, RCHY1, RELN, REXO4, RFC2, RFC3, RGL1, RGS20, RGS7BP, RIMS3, RIN2, RNASE4, RNF128, RNF144A, RNF19B, RNF213, RORA, RPAIN, RPL10A, RPL22, RPL5, RPL8, RPS14, RPS6KA2, RPS6KA5, RRAGA, RRAGD, RRM1, S100A11, S1PR4, SAMSN1, SBNO1, SDC1, SEC23IP, SEL1L, SELP, SELPLG, SEMA3C, SERBP1, SERPINA3, SERPINE1, SGCD, SGMS1, SGPL1, SH2D1A, SH3BP4, SH3KBP1, SHANK3, SIAH2, SIK3, SKIL, SKP2, SLC10A1, SLC18A2, SLC1A4, SLC1A5, SLC20A1, SLC25A36, SLC25A4, SLC27A5, SLC37A3, SLC60A2, SLC6A6, SLCO1B3, SLCO3A1, SLPI, SLURP1, SMAD4, SMARCD1, SMC2, SMPDL3A, SMPDL3B, SNAPC2, SNRPE, SNRPG, SNRPN, SOD2, SOS1, SOX17, SOX9, SPTBN2, SRSF1, SRSF7, STARD3, STK40, STX7, SUCLG2, TANGO6, TCP1, TDP1, TENT5C, TERF2, TFAP2A, TGFB2, TGFB3, TGFBR1, TGFBR3, THEMIS2, TIMP4, TLE1, TLE4, TLN1, TMBIM6, TMEM64, TNFRSF21, TNIP2, TOMM20, TOP2A, TPI1, TPM1, TRAF3, TRAF4, TREX1, TRIB2, TRIB3, TRMT61A, TSGA10, TSPAN8, TSPYL5, TTBK2, TTC3, TTC9, TTF2, TTK, TUBA1A, TUBA1B, TXNRD1, UBD, UCHL5, ULK1, UQCR11, UQCRQ, USH2A, USP51, UTP6, VAMP4, VDR, VEGFA, VIPR1, VPS37A, WDR41, WWP2, XAF1, XPO1, YBX3, YES1, ZBTB11, ZBTB3, ZDHHC17, ZFP36, ZIK1, ZNF281, ZNF384, ZNF395, ZNF529, ZNF560, ZNF580, ZNF638, ZNF704, ZNF804A, ZNF93, ZSCAN12

Column: ADVS-8-2101458-s013.xlsx-S_Table_8_3_GSE21032-Unnamed_144
Caption: Supporting Table 8.3  Click here for additional data file
Genes (626): A4GALT, AAMDC, ABCA1, ABCA5, ABCB8, ABHD11, ACKR3, ACOD1, ACOX1, ACSL1, ACTA1, ACTR1B, ADAM19, ADAM20, ADORA2A, ADRA1B, ADSL, AEN, AGPAT3, AK2, AK3, AK4, AKAP5, AKAP7, ALCAM, ALDH3A1, ALDH4A1, ALDOB, ALOX5AP, AMD1, AMIGO2, AMMECR1, ANGPTL4, ANK2, ANK3, ANKRD50, ANO8, ANPEP, APOE, ARHGAP27, ARID2, ARIH2, ARMCX2, ARPC3, ARPC4, ARPC5, ARSJ, ATAD2, ATF5, ATF7IP, ATP11A, ATP2B1, ATP6V0A2, ATP6V1B2, ATP6V1D, AURKB, AVIL, B3GALNT1, B3GAT3, BAG3, BAK1, BCL11B, BEX3, BIRC5, BIRC6, BLMH, BLTP1, BMP2K, BORA, BRCA2, BTLA, BUB1, BUB1B, C1R, C3, C3orf52, C4A, C7, CAMK1, CAP2, CARD14, CASP6, CAV2, CBX4, CCDC138, CCL27, CCL3, CCL5, CCND1, CCNE1, CCR1, CCSER2, CD44, CD74, CD79B, CD81, CD93, CDC25A, CDC42BPA, CDC42EP3, CDC6, CDCA8, CDH11, CDK7, CDR2, CEBPB, CENPA, CENPU, CEP55, CHI3L2, CHMP4B, CHST1, CHST6, CIAPIN1, CISH, CLEC3B, CLEC4E, CLIC1, CLIP3, CLPP, CLU, CLUL1, CMAS, CNP, CNTFR, COBLL1, COL1A1, COX8A, CPA5, CPEB2, CPN2, CPSF4L, CRABP2, CRIPT, CSNK2A2, CSPG5, CSRP2, CTNNA3, CTPS1, CXCL12, CYB5D2, CYP1A1, CYP2A6, CYP2S1, CYP3A4, CYP3A43, DDX1, DEK, DEPDC1, DGAT2, DHCR7, DHX38, DIO1, DKC1, DKK1, DLG4, DMXL2, DNAAF1, DNAH2, DNAJC10, DNAJC24, DNASE2, DOCK5, DOK5, DPP3, DSP, DUSP5, DYNLT1, ECHS1, EHD1, EIF2AK2, EIF4E, ELOC, ELP6, EMC4, EMG1, EPRS1, EPS8, ERFE, EVL, EWSR1, EXOC6B, EXPH5, F11R, FADS1, FAM153A, FAM222A, FASTK, FAT4, FBXL2, FBXO17, FEN1, FGF16, FGFR1, FIGN, FJX1, FLG, FLNB, FLT1, FMO1, FN1, FRMD3, FSCN1, FTO, FZR1, G3BP1, GALNT3, GBA1, GBA2, GCDH, GCLC, GDF1, GDPD5, GEMIN5, GFPT1, GGCX, GIMAP5, GLA, GLCCI1, GLIPR1L2, GMCL1, GNAQ, GNAS, GNG12, GNG5, GNRHR, GP5, GP6, GPAM, GPD1, GPLD1, GPM6A, GRIK2, GRM7, GTF2A1L, GUCY1B1, H2AC6, H2AJ, HAAO, HAUS6, HBS1L, HCFC1, HCN2, HECA, HID1, HIKESHI, HIP1, HLTF, HMGCS1, HMMR, HOXC11, HRG, HSD17B12, HSP90AA1, HSPA4, HSPB1, HTR6, HTRA2, HUNK, ID2, IFI16, IFI30, IFNGR1, IFNGR2, IFT20, IGF2BP3, IGFBP5, IL10RB, IL13RA1, IL18BP, IL1RN, IL6R, INHBA, INHBB, INO80D, INSM1, IRAK4, IRX3, ISG15, ISOC1, ITGB5, ITGBL1, IVNS1ABP, JAM3, JUNB, KCNG1, KCNK2, KCNN3, KDM1A, KDM1B, KHDRBS3, KIF11, KIF1A, KIF20A, KISS1, KLF6, KLF7, KLK10, KPNA4, KRT10, KRT18, L3MBTL1, LAMA5, LHX3, LIN28A, LIPG, LITAF, LMNTD1, LOXL1, LRCH3, LRIF1, LSM14A, LSS, LTBP1, LTF, LUM, LXN, M6PR, MAFF, MAP2K3, MAP3K3, MAPK11, MAPKAPK2, MARCKSL1, MCF2L, MCM6, MCOLN2, MED13L, MED18, MED25, MEF2C, MEP1A, MGP, MGST1, MITF, MLKL, MMP16, MMP28, MOG, MRPL33, MRPL35, MRPL36, MT1G, MTRF1L, MX2, MYBL2, MYC, MYO15B, MYO1A, NAPRT, NARS2, NCAPH, NCBP3, NCKAP1, NDC80, NDUFA6, NDUFS1, NDUFV3, NEB, NELL2, NEUROG1, NFATC2IP, NHERF1, NKD2, NLRC4, NOMO1, NOP14, NPC1, NR3C1, NR5A2, NRG1, NRP2, NRSN2, NTM, NUP107, NUP214, NUP85, OCRL, ODC1, OGT, OLR1, OR1L3, OR4S2, ORC6, OXCT1, P2RX6, PAPOLA, PAPSS2, PARP1, PARP8, PARPBP, PATZ1, PBLD, PBX2, PBX3, PCCB, PDE3A, PDE4A, PDGFC, PDIA5, PDLIM5, PDYN, PEDS1-UBE2V1, PERP, PFN1, PGF, PGK1, PHACTR4, PHF2, PHF8, PICK1, PIK3CB, PIK3R2, PIK3R4, PIK3R5, PINK1, PITPNA, PKM, PLA2G2E, PLEK2, PLEKHO1, PLK4, PNO1, POLD2, POLR3D, POP1, PPARG, PPIA, PPIF, PPM1F, PPP1R10, PPP1R7, PPP2CA, PRDX5, PRKACB, PRKAR2A, PRKCH, PRLHR, PROM1, PRPF39, PRRG4, PRSS22, PSMC4, PSMD2, PSMD5, PTGDR2, PTGES, PTGFR, PTGS1, PTK7, PTX3, PVALB, QPRT, QSOX2, RAB5C, RAB8A, RAD17, RANBP17, RANBP6, RANGRF, RAPGEF3, RB1, RBBP4, RBBP7, RBKS, RBM3, RCOR1, RDH12, REG1A, RER1, RFC3, RFTN1, RFX5, RGL4, RHOH, RIMOC1, RIN2, RIPK4, RIT1, RNASEH2A, RNF122, RNF144B, RNF38, RNFT2, RPL14, RPL18, RPL9, RPS27, RPS27A, RPS6KA3, RRM2, RTN1, RUNX3, SAP30, SAR1A, SATB1, SCAMP1, SCG5, SCGN, SCRN1, SELE, SEMA3C, SEMA4F, SERPINA1, SERPINB8, SERPINB9, SERPINE2, SETD5, SF3B1, SF3B3, SFPQ, SFTPA2, SGPL1, SH3GLB1, SH3YL1, SHH, SHISA8, SHISAL1, SKA2, SLAMF8, SLC12A1, SLC17A7, SLC1A6, SLC27A6, SLC28A3, SLC30A8, SLC39A14, SLC3A2, SLC40A1, SLC60A1, SLC6A15, SLC7A6, SLCO3A1, SLITRK4, SLURP1, SMAD7, SMARCA2, SMC3, SMIM8, SMNDC1, SNRNP70, SNTA1, SNX12, SOCS3, SON, SORL1, SOX6, SP3, SPAG1, SPTBN1, SQLE, SRSF11, SRSF4, SST, SSU72, ST3GAL3, ST8SIA1, STAB2, STK36, STX12, SUCLG1, SULT2B1, SYTL2, TAB1, TAF11, TBC1D15, TBC1D8B, TCERG1L, TCF15, TCIRG1, TCOF1, TEAD3, TERF1, TESK1, TFAM, TGM2, TH, THSD1, TIA1, TIMM23, TLE1, TMEM138, TMEM41A, TMEM54, TMEM62, TMEM87A, TMSB10, TMX1, TNFAIP6, TNR, TOB1, TOP3B, TPCN1, TPI1, TPX2, TRADD, TREM2, TRIM8, TUBB2A, U2AF2, UBE2C, UBE2L3, UBN2, UGDH, USF2, USP20, VAMP2, VAMP7, VGLL4, VMP1, WASL, WDR1, WNT9A, XPO1, XRCC2, YWHAH, YY1, ZBTB38, ZMYND8, ZNF287, ZNF454, ZNF468, ZNF853, ZNF862, ZNG1A, ZYX
